Paper: PMC9730017
Source: Rummagene, which extracts columns of genes from supplementary tables. Genes are given as human symbols even where the study used another organism, and not in the table's order.

Column: sj-csv-2-cix-10.1177_11769351221140101.csv--Ensembl_ID_of_interacting_gene
Caption: sj-csv-2-cix-10.1177_11769351221140101 – Supplemental material for Single-Cell Transcriptome Analysis Reveals Paraspeckles Expression in Osteosarcoma Tissues  Click here for additional data file
Genes (212): FAT2, AZIN1, NTM, VPS25, TDRD6, LPP, HLA-DPA1, NAA30, FAM117A, SHPRH, SLC7A1, SLC7A11, TTC7B, PRRG4, ZNF519, ZNF292, PHF20, PSMC2, CUZD1, MTDH, PLD5, VAPB, MYO5A, ERICH3, CSMD1, TMEM117, PPRC1, HNRNPA0, CBX3, ZC3HAV1, RPL11, PLXNA3, STRIP1, TMEM121B, IL1A, TEAD1, CTNNB1, ASXL2, LENG8, USP11, SYNJ2BP, PRR12, SEC31A, C5orf15, PRRC2A, ZNF623, UBAP2L, VPS13A, TP53, ATP6V1G1, LGALSL, ZNF207, NUSAP1, TUG1, NICN1, DCLK3, LRRC51, BNIP1, LIN52, PRKX, PLD1, ARL14, PRRC2C, STARD3, GPRC5A, DLX6, FLRT2, ACSL4, GTPBP10, TFCP2L1, DMXL2, C5AR2, AHNAK2, SEC62, EIF2S3, SMAD5, STRA6, TM2D3, GARIN1A, BZW2, HGSNAT, U2AF2, TMEM45A, CELF1, ZNF436, DIAPH1, MTUS1, ANAPC5, CCNB1, TIMELESS, PABPC1, EGFLAM, TNS1, SHOC2, TCF20, SLAIN2, AHCYL2, ARHGAP21, SEMA3E, SETX, CORO2A, HTRA4, FAT1, ZIC5, AMMECR1, PLEKHM2, RPP30, MYCBPAP, HIVEP2, RNF8, USB1, BLOC1S3, TRAM1, USP9X, HAMP, TMEM116, KLF5, SCD, SRRM3, TANC1, TREML4, CYB561D1, SMC5, SYAP1, CD24, MKI67, SCN8A, HCAR1, ALG2, SFT2D2, ZDHHC21, TFG, AGBL4, TINCR, S100A13, LONRF2, FKBP1A, H1-4, PRXL2A, GAD2, KMT2D, HDHD2, NIBAN1, ETV3, FAM47E, RANBP2, BPNT2, C19orf53, CYP4X1, KLF11, KLF15, VPS52, CD226, CUX1, ALKBH5, ALOX12B, C3orf18, EPS15L1, TBL1XR1, PSMD9, CYB5A, PDCD7, RPS20, PPIH, WNK1, RBM23, SACM1L, TEAD2, NRDC, MRPL37, CMIP, NPFFR1, MCCC2, SENP5, PLCL1, ABCA5, MUC4, FGF13, HTATIP2, ECT2, TRIM11, ATXN3, ACTG1, AASDHPPT, CXADR, KLK14, NCOA2, TMPPE, AKT2, HDAC2, SLC5A3, YWHAQ, S100A14, ADM2, PLPP2, XKR6, CRTAP, BCAS2, KPNA4, PIP4K2B, TMEM106B, RAB20, B4GALT1, MARK3, POLD4, EIF4H, EIF4E, PRMT5, CCND2, DNAJC10, GTF3C4, EMSY

Column: sj-csv-2-cix-10.1177_11769351221140101.csv--Gene_name
Caption: sj-csv-2-cix-10.1177_11769351221140101 – Supplemental material for Single-Cell Transcriptome Analysis Reveals Paraspeckles Expression in Osteosarcoma Tissues  Click here for additional data file
Genes (222): PLXNA3, MKI67, PABPC1, TREML4, U2AF2, CUX1, FKBP1A, LENG8, HIVEP2, SACM1L, CBX3, ADM2, RAB20, AHCYL2, RNF8, ERICH3, CRTAP, SLAIN2, PHF20, SENP5, HAMP, TTC7B, SETX, AZIN1, BLOC1S3, TRAM1, HCAR1, USB1, PRMT5, SEMA3E, EIF4H, MT-ND4L, SMC5, GAD2, TDRD6, RANBP2, DCLK3, RPL11, TEAD2, MTUS1, ACSL4, AGO2, ZDHHC21, PLEKHM2, TMEM106B, CSMD1, SYAP1, TMEM116, SHOC2, LRTOMT, TUG1, VPS52, TEAD1, ANAPC5, STRIP1, CELF1, PLD1, HDHD2, TMEM121B, ZNF436, USP11, HTRA4, SCN8A, FAM47E, PRXL2A, CCNB1, KMT2D, LGALSL, PSMC2, TMEM117, WNK1, TBL1XR1, SLC5A3, HFE, BPNT2, NPFFR1, HNRNPA0, EPS15L1, PRRG4, EMSY, GARIN1A, CTNNB1, CYP4X1, CORO2A, MT-ND4, SLC7A1, AHNAK2, ABCA5, FLRT2, MRPL37, RPP30, XKR6, STARD3, GTF3C4, NUSAP1, TP53, SFT2D2, ATP6V1G1, PRKX, MT-ATP6, FAT2, NAA30, MT-CO1, DLX6, HDAC2, H1-4, HLA-DPA1, SRRM3, FGF13, TMEM45A, AASDHPPT, MYO5A, ARHGAP21, STRA6, KLF11, PDCD7, ASXL2, B4GALT1, MT-ND5, C19orf53, NRDC, KLF15, KPNA4, CD24, PPRC1, BCAS2, HGSNAT, MT-ND2, ALG2, ZC3HAV1, SYNJ2BP, ZIC5, TINCR, SEC31A, IL1A, CXADR, TM2D3, ALKBH5, PSMD9, PLD5, FAT1, ACTG1, VAPB, TMPPE, RBM23, PRR12, PIP4K2B, ZNF292, LIN52, NICN1, S100A13, NCOA2, UBAP2L, ETV3, SEC62, TFCP2L1, ATXN3, MYCBPAP, CYB561D1, ASB3, C3orf18, TRIM11, PRRC2C, SLC7A11, AGBL4, PRRC2A, RPS20, FAM117A, C5AR2, SMAD5, MCCC2, EIF2S3, MARK3, EGFLAM, NIBAN1, BZW2, EIF4E, GPRC5A, C5orf15, CUZD1, TANC1, GTPBP10, SOD2, USP9X, ECT2, DMXL2, DIAPH1, ZNF207, S100A14, CMIP, VPS25, ZNF623, HTATIP2, CD226, CCND2, TCF20, SHPRH, DNAJC10, ALOX12B, NTM, VPS13A, KLF5, PPIH, ZNF519, ARL14, PLCL1, SCD, BNIP1, MTDH, POLD4, TNS1, PLPP2, AMMECR1, AKT2, CYB5A, LONRF2, TIMELESS, MUC4, TFG, KLK14, LPP, YWHAQ
